Paper: PMC12674342
Gene lists read by software from the paper's tables and supplementary files (Rummagene). Names were converted to human gene symbols, whatever the organism studied; row order is not kept.

Column: LABT_A_2488068_SM2598.docx-0-Target
Genes (23): ATP23, BCS1L, CAT, CLPP, ERO1A, ERO1B, GAPDH, LONP1, MT-CO1, MT-CYB, MT-ND6, OSGEPL1, PMPCA, POLG, PPARGC1A, SOD1, SOD2, SOD3, TFAM, TFB1M, TFB2M, TWNK, XPNPEP3
